Gene lists read by software from the paper's tables and supplementary files (Rummagene). Names were converted to human gene symbols, whatever the organism studied; row order is not kept.

Genes (14): AGA, AGT, ATM, CAT, FBN2, FLVCR2, GGCT, GGT1, GLYAT, ITGA2B, MPG, SERPINA1, TAT, TSHZ1
Column: CPZ1-4-0-s004.xlsx-Exemplary_sequencing_data-Tripl_Mutant

Paper: PMC11664493
